Paper: PMC11015565
Gene lists read by software from the paper's tables and supplementary files (Rummagene). Names were converted to human gene symbols, whatever the organism studied; row order is not kept.

Column: 12864_2024_10248_MOESM4_ESM.xls-HLvsHM-Unnamed_23
Genes (1076): A1CF, A2M, AAGAB, ABCB8, ABHD13, ABHD15, ABHD16A, ABHD4, ABI2, ABR, ACACB, ACAD11, ACAD8, ACAD9, ACADL, ACADVL, ACKR5, ACMSD, ACOT13, ACP2, ACP5, ACP6, ACSF2, ACTA1, ACTA2, ACTC1, ADAM15, ADCY4, ADPRH, ADRA2A, ADRA2B, AFF3, AGFG1, AGTR2, AGXT, AGXT2, AHDC1, AIF1, AKAP1, ALB, ALDH9A1, ALG1, ALG10, ALG12, ALG2, ALG5, ALS2, AMBP, AMPH, ANGPT2, ANGPTL2, ANGPTL7, ANKFY1, ANKIB1, ANKRD1, ANKRD2, ANKRD27, ANKRD9, ANXA13, ANXA2, ANXA4, AP1G1, AP2B1, APEH, APLNR, APLP2, APOA1, APOA4, APOA5, APOB, APOBEC2, APOC1, APOC2, APOM, APOO, APP, AQP1, AQP9, ARGLU1, ARHGAP10, ARHGAP30, ARHGAP6, ARHGEF10, ARIH1, ARL4A, ARMC3, ARMC6, ARPC4, ARSA, ARSB, ASAH1, ASB14, ASB15, ASB5, ASCC2, ASMT, ATF5, ATG12, ATP2A1, ATP5IF1, ATXN10, AUH, AURKAIP1, AZI2, B3GNT8, B4GALT1, B4GALT3, BACE2, BAG3, BAG6, BBS5, BCAS2, BCHE, BDH2, BHMT, BLNK, BLOC1S2, BLOC1S6, BMP2, BMP3, BMP4, BMP7, BNIP3, BNIP3L, BOK, BOLA1, BPI, BRAP, BTBD10, C1QB, C1QC, C1R, C1S, C2, C3, C4A, C5, C6, C6orf58, C7, C8A, C8B, C8G, C9, CACNB1, CACNG1, CALCOCO1, CALR, CALU, CAMK2B, CANX, CAPG, CAPZB, CASP6, CASQ1, CASQ2, CAST, CASTOR2, CAV2, CAV3, CAVIN1, CCNG1, CCNT1, CCT8, CDC73, CDH12, CDH13, CDK7, CDO1, CEBPA, CEL, CEP57, CERK, CES2, CETP, CFB, CFD, CFI, CFL1, CFP, CGAS, CGN, CHCHD3, CHMP7, CHRNA1, CHRNB1, CHRND, CHST15, CHST2, CIB2, CIDEB, CISD1, CISH, CLIC5, CLN5, CLTC, CLU, CMC1, CNBP, CNDP2, CNOT10, CNTFR, CNTN1, COA8, COBL, COG8, COLEC12, COMMD10, COMMD8, COMT, COPE, COQ3, COQ4, COQ5, COQ6, COQ7, COQ9, CORO1A, CORO7, COX16, COX17, COX20, COX5A, COX5B, COX6A1, COX6B1, COX6C, COX7A1, COX7B, COX7C, COXFA4, CP, CPB1, CPB2, CPM, CPN1, CPN2, CPS1, CPXM2, CRADD, CREB3, CRIPT, CROT, CRTAP, CRYAB, CSNK1E, CST3, CTBS, CTH, CTNNB1, CTNND1, CTSB, CTSC, CTSL, CTSS, CTSZ, CUZD1, CYB5A, CYCS, CYGB, CYP2F1, CYP2R1, CYP3A4, CYP46A1, CYP4B1, CYP51A1, DARS1, DCAF11, DCAF17, DCN, DCTN2, DDRGK1, DDT, DDX1, DECR1, DERL1, DES, DHCR7, DHRS12, DHRS4, DHRS7C, DHRS9, DNAJB11, DNAJB2, DNAJB4, DNAJB5, DNAJB6, DNAJC1, DNAJC12, DNAJC19, DNAJC2, DNAJC25, DNAJC3, DNAJC4, DNAJC7, DNAJC8, DNM2, DNMBP, DNPEP, DOK7, DPP3, DPT, DPYD, DSN1, DUSP10, DVL1, DYRK1A, EBP, ECE1, ECSIT, EDAR, EEA1, EEF1A1, EEF1B2, EEF1D, EEF2K, EFEMP2, EFHD1, EHBP1L1, EHD1, EHD2, EHHADH, EI24, EIF1AD, EIF2AK2, EIF2B2, EIF2B4, EIF2B5, EIF2S2, EIF3J, EIF4G1, EIF4H, ELK3, ELL, ELOVL1, ELOVL2, ELOVL4, ELOVL5, ELP6, EMC10, EMILIN1, EML4, ENPP2, EPHX1, EPHX2, EPS8, ERAP1, EREG, ERO1A, ETFDH, ETV4, EYA1, EZR, F12, F13B, F2, F5, F7, F8A1, F9, FAAH, FABP3, FADS1, FADS2, FAM20A, FAM20C, FAM234A, FANCB, FASTKD2, FAXDC2, FBLN7, FBXL6, FBXO40, FBXO45, FBXO7, FCER1G, FETUB, FEZ1, FGA, FGB, FGG, FJX1, FKBP2, FKBP8, FLNA, FN1, FOLR1, FOXRED1, FSD2, FSTL1, FTCD, FTH1, FUBP1, FUCA1, FUNDC1, FXYD6, G6PC1, GADD45A, GAK, GAL3ST1, GALK2, GAMT, GANAB, GAP43, GART, GC, GCLC, GCLM, GGH, GNAZ, GNMT, GNPAT, GOT1, GOT2, GPAA1, GPC1, GPC4, GPD1, GPHN, GPLD1, GPNMB, GPR139, GPR153, GPR157, GPR39, GPS2, GRAP, GRB2, GRB7, GRHPR, GRN, GSN, GTPBP1, GTPBP2, GUF1, GYS1, GZF1, H6PD, HAAO, HABP4, HADH, HADHA, HADHB, HAMP, HAPLN3, HCCS, HCK, HDAC10, HECTD1, HERC2, HERC4, HGFAC, HHATL, HM13, HMGCR, HMOX1, HMOX2, HOMER1, HOOK3, HPGDS, HPS3, HPS4, HPS5, HPX, HS6ST1, HSD11B1, HSD17B10, HSPB1, HSPB8, HYOU1, IAH1, ID3, IDS, IFIT5, IFNAR2, IGF1, IGFBP2, IGFBP4, IGHMBP2, IL17RE, IL18BP, IL20RA, IL4I1, ILK, INHBC, INO80E, IRAK1, IST1, ITGA7, ITLN1, JAK1, JAM3, JCHAIN, JUND, KANK1, KAZALD1, KCTD9, KHK, KLB, KLF4, KLHDC2, KLHL30, KLHL31, KLHL38, KLHL7, KLKB1, KMO, KRT1, KRT2, KTN1, L2HGDH, LAMA4, LAMB1, LAMB2, LAMC1, LAMTOR1, LANCL1, LARGE1, LCAT, LGALS2, LGALS4, LGMN, LHPP, LIG1, LIN9, LIPC, LLGL1, LMBR1, LMNA, LOX, LRATD2, LRPPRC, LRRC8A, LRSAM1, LSM6, LSP1, LTBP1, LVRN, LYN, LYPLA2, LYZ, M6PR, MAFB, MAGT1, MAP7D1, MAPKAPK2, MAPKAPK3, MARCKS, MARCO, MASP1, MASP2, MBL2, MBNL1, MBOAT7, MBP, MCFD2, MCU, MCUB, MDH1, MDH2, MDK, MED17, MED9, MEF2C, MEF2D, MFAP4, MFAP5, MFF, MFGE8, MGAT1, MGAT2, MGP, MICAL1, MIF, MLF1, MLH1, MLX, MMADHC, MMP15, MMP2, MMUT, MN1, MOCS1, MPC2, MPDU1, MPV17, MPV17L, MPZ, MRPL38, MRPL39, MRPL42, MRPL43, MRPL44, MRPL46, MRPS23, MRPS25, MRPS27, MRPS30, MRPS31, MRPS34, MRPS35, MST1, MT-CO1, MT-ND3, MTF1, MTHFD1, MTHFS, MTSS1, MXRA8, MYBPC1, MYBPC2, MYBPC3, MYBPH, MYEF2, MYF5, MYL1, MYL10, MYL11, MYL4, MYL6, MYL9, MYLK, MYO10, MYO5A, MYO6, MYOCD, MYPN, NAAA, NAGS, NBAS, NDUFA1, NDUFA10, NDUFA11, NDUFA12, NDUFA13, NDUFA2, NDUFA6, NDUFA8, NDUFA9, NDUFAB1, NDUFAF2, NDUFB10, NDUFB11, NDUFB3, NDUFB4, NDUFB5, NDUFB6, NDUFB7, NDUFB8, NDUFB9, NDUFC2, NDUFS1, NDUFS2, NDUFS3, NDUFS4, NDUFS6, NDUFS7, NDUFS8, NDUFV1, NDUFV2, NDUFV3, NEB, NEURL2, NEXN, NFIX, NGF, NID1, NLN, NMT1, NNT, NOS3, NPC1L1, NPC2, NPEPL1, NQO1, NRAP, NRIP1, NSUN4, NSUN6, NT5C3A, NTN1, NTPCR, NUMA1, NUS1, OAZ2, OGN, OPA3, OPN5, ORC2, ORC3, OTOF, OTUD1, OXCT1, P2RX5, P2RY2, P3H4, PAIP1, PAM, PAMR1, PAOX, PAPLN, PARD3, PARG, PARK7, PBK, PCBP2, PCOLCE, PCSK5, PCYT1A, PDE3A, PDE3B, PDE4A, PDHX, PDIA2, PDP1, PDPR, PDSS1, PEDS1, PEPD, PER1, PEX19, PEX26, PFDN4, PGAP1, PGLYRP1, PGM5, PHAX, PHB1, PHB2, PHF20, PHF21A, PHKG1, PHOSPHO2, PHPT1, PI4KA, PIGM, PIGU, PITX2, PKIA, PKLR, PLAAT3, PLCL2, PLEKHG5, PLG, PLIN3, PLTP, PLVAP, PMP2, PMP22, PMVK, PNCK, PODN, PODXL, POLB, POLD3, POLDIP2, PON1, POSTN, POT1, PPIF, PPL, PPME1, PPP1R11, PPP1R14B, PPP1R1A, PPP1R27, PPP1R9B, PRDM15, PRDM4, PRDX3, PREP, PRKCH, PRKCSH, PRKG1, PRKRA, PRMT9, PROC, PROS1, PROX1, PROZ, PRSS16, PSMA2, PSMA4, PSMA6, PSMA7, PSMB1, PSMB2, PSMB4, PSMB6, PSMB7, PSMD10, PSME3, PSME4, PTAR1, PTCD2, PTGES2, PTGES3, PTGFR, PTPRM, PUM3, PVALB, QDPR, QKI, RAB10, RAB12, RAB13, RAB18, RAB2A, RAB30, RAB32, RAB3GAP1, RAB43, RAB5B, RABEPK, RALBP1, RALGDS, RAP1B, RASGRF1, RASL11B, RBM4, RBP4, RBPMS, RCL1, RDH10, RDH16, RDX, RENBP, RETN, RETSAT, RGL2, RGP1, RHOG, RILPL1, RIPK3, RNASEK, RNASET2, RND2, RNF11, RNF157, RNF168, RNF19A, RNF26, RNF34, RNF43, RNF5, RNLS, RNMT, RNPEP, RNPEPL1, ROCK1, ROCK2, RP2, RRBP1, RTN4, RTN4IP1, RUFY3, RYR1, S100A10, SBK1, SCAMP1, SCARF1, SCN1B, SCN4B, SDC4, SDCBP, SDF4, SEC24B, SEC62, SELENOP, SENP5, SENP7, SERAC1, SERINC1, SERINC2, SERPINI1, SFXN2, SGCA, SGCB, SGCG, SH3BGR, SH3BP5, SIAE, SIKE1, SIN3A, SIPA1, SIX1, SIX2, SIX4, SLA, SLC16A14, SLC16A3, SLC16A5, SLC16A6, SLC16A7, SLC22A15, SLC25A42, SLC35A2, SLC35A5, SLC35E4, SLC37A4, SLC43A2, SLC7A6, SLC7A7, SMCR8, SNAP29, SNX14, SNX4, SOD2, SOX17, SOX9, SP2, SPARC, SPART, SPCS1, SPEG, SPIDR, SPINT2, SPOP, SPR, SQOR, SRD5A1, SRPK2, SRPX2, SSPN, SSR1, SSR3, STAB1, STAC3, STAM, STARD10, STARD7, STAT3, STAT6, STAU1, STEAP1, STEAP4, STIM1, STIM2, STRA6, STT3A, STX10, STX5, STXBP6, SUPT20H, SVBP, SVIL, SYK, SYNE2, SYNM, SYNPO, TACC2, TAF12, TAGLN, TAMALIN, TAX1BP1, TBC1D24, TBC1D2B, TBC1D7, TBCC, TBCEL, TBK1, TBL2, TBX1, TBX18, TCAP, TCF7L1, TEKT1, TEN1, TF, TFB2M, TFPI2, TFR2, TGM2, THAP4, THOC5, TICAM1, TIE1, TIMM10B, TIMM44, TIMM50, TIMMDC1, TIMP3, TM4SF4, TM9SF1, TM9SF3, TMCO1, TMED1, TMEM106A, TMEM106C, TMEM126A, TMEM33, TMEM98, TMOD1, TMPRSS6, TNNC1, TNNC2, TNNI1, TNNI2, TNNT3, TNS1, TOP1, TOP2A, TOP3A, TOPORS, TPM3, TPM4, TPP2, TRAK1, TRAM1, TRIM69, TRIM72, TRIOBP, TRMT2A, TSC2, TSKU, TSPAN1, TSPAN2, TTC19, TTC38, TTN, TTPA, TUBB, TUBG1, TYR, TYRP1, UBC, UBE2F, UBE2V1, UBE3C, UBXN2A, UFD1, UFL1, UNC45B, USP2, USP25, USP47, UTP6, VAMP7, VASN, VCL, VDAC2, VDAC3, VKORC1, VLDLR, VMO1, VPS26C, VPS28, VPS41, VTN, VWA8, VWF, WAS, WASHC3, WBP1, WBP2NL, WDR37, WDR53, WFDC1, WSB1, WTAP, WWC1, XDH, XPNPEP2, XRCC3, YES1, YJU2B, YWHAE, ZBTB39, ZBTB5, ZC3H14, ZC3H7A, ZFP91, ZHX3, ZIC1, ZMPSTE24, ZZZ3

Column: 12864_2024_10248_MOESM4_ESM.xls-HLvsSL-Unnamed_9
Genes (9): EXOSC10, EXOSC2, EXOSC6, EXOSC8, EXOSC9, MRPL28, TCEAL1, TMED3, TPPP3

Column: 12864_2024_10248_MOESM4_ESM.xls-HMvsSM-Unnamed_9
Genes (10): EXOSC10, EXOSC2, EXOSC6, EXOSC8, EXOSC9, MRPL28, PSMD8, TCEAL1, TMED3, TPPP3

Column: 12864_2024_10248_MOESM4_ESM.xls-HMvsSM-Unnamed_23
Genes (296): ABCC5, ABCF2, ACAD9, ACADL, ACADVL, ACP5, ACP6, ACSF2, ACTC1, ADAM15, ADPRH, AIF1, AKR1D1, ALG2, ALS2, ANKFY1, ANKIB1, APEH, APLNR, APP, AQR, ASMT, ATG12, ATP5IF1, AUH, BHMT, BMS1, BNIP1, BNIP3, BRD2, CAPN7, CAPZB, CASP6, CAV3, CCNG2, CGAS, CHAMP1, CHCHD3, CIDEB, CISH, CMKLR1, COA8, COMMD6, COQ7, COQ9, COX17, COX5A, COX5B, COX6A1, COX6B1, COX6C, COX7A1, COX7B, COX7C, COXFA4, CPN2, CROT, CRYAB, CSPG4, CTSG, CTSL, CUL5, DCAF4, DHCR7, DNAJB2, DNAJC19, DNAJC2, DNAJC4, DNAJC7, DNAJC8, DNM2, DNMBP, DUSP1, DUSP10, ECH1, EEF1A1, EEF2K, EIF2AK2, EIF4E, EIF4ENIF1, EIF6, ELP2, ELP6, EMD, EPB41, ETHE1, F13A1, FAM32A, FBXO33, FBXO9, FDFT1, FJX1, FKBP8, FNBP1, FOXRED1, FRS2, FTH1, G3BP1, G6PC1, GADD45A, GANAB, GART, GCLC, GMNN, GNMT, GOT2, GPATCH1, GPKOW, GTPBP2, HAAO, HADHB, HDAC3, HM13, HMG20A, HNRNPA2B1, HNRNPK, HNRNPU, HSD17B10, IFIT5, IGHMBP2, IMP4, ING2, INTS5, JMJD6, KANK1, KLHL31, KRI1, KRR1, LNPK, LOXL1, LRRC8A, LRWD1, MAN2C1, MARCO, MBTPS1, MDH1, MDH2, MED30, METTL5, MFAP4, MIB1, MICAL1, MMADHC, MMP13, MMUT, MPC1, MPC2, MPHOSPH10, MRPL42, MRTO4, MT-CO1, MTHFD1, MYBPC1, MYBPC2, MYF5, NBR1, NDUFA1, NDUFA10, NDUFA11, NDUFA12, NDUFA13, NDUFA2, NDUFA6, NDUFA8, NDUFA9, NDUFAB1, NDUFAF2, NDUFB10, NDUFB11, NDUFB3, NDUFB4, NDUFB5, NDUFB6, NDUFB7, NDUFB8, NDUFB9, NDUFC2, NDUFS1, NDUFS2, NDUFS3, NDUFS4, NDUFS6, NDUFS7, NDUFS8, NDUFV1, NDUFV2, NDUFV3, NNT, NOP58, NR1D2, NRBP1, NSUN6, P2RX5, PAN2, PCF11, PDHX, PDP1, PECR, PEX26, PHKG1, PKN1, PLTP, PLVAP, PNRC2, PPIL4, PPP1R1A, PRDX3, PRDX5, PRKCA, PRKCSH, PRKG1, PRMT3, PROS1, PSMD10, PTPRM, PUM3, PVALB, PWP1, PYROXD1, QKI, RAB18, RAB2A, RAB30, RAB7A, RABEP1, RARRES2, RAVER2, RBBP7, RBM12, RBM4, RCN3, RENBP, RGP1, RIOK2, RNF111, RNF26, RNF43, RP2, RPF2, RPS6KA5, RRP12, RRP9, RTN4, SACS, SCARF1, SCMH1, SEC24B, SELENOT, SFXN2, SLC16A7, SLC35A2, SNRPA, SOCS4, SOD2, SP2, SPART, SPINT2, STAB1, STAT6, STX4, STXBP6, STYX, SUSD6, TAF11, TAF2, TDP1, TEN1, TFEB, THOP1, TIMM44, TMED1, TNNI1, TOMM20, TOP2A, TPP2, TRIM69, TRMT2A, TSEN54, TSPAN14, TUBB, TXNDC15, UMPS, UNC119, UTP15, UTP6, VAT1, WBP1, WDR53, WDR86, WTAP, YTHDC1, ZBED6, ZBTB25, ZC3H14, ZHX2, ZNHIT3

Column: 12864_2024_10248_MOESM4_ESM.xls-SLvsSM-Unnamed_23
Genes (935): A1CF, A2M, ABCF2, ABHD13, ABHD15, ABHD16A, ABI2, ACAD11, ACAD8, ACAD9, ACADL, ACADSB, ACKR5, ACLY, ACMSD, ACOT9, ACP2, ACP5, ACP7, ACTA1, ACTA2, ACTC1, ACY1, ADAM15, ADAMTSL4, ADCY4, ADM, ADPRH, ADRA2A, AFF1, AFF3, AGFG1, AGTR2, AGXT, AGXT2, AHDC1, AIF1, AKAP1, AKAP13, AKR1D1, AKT1, ALB, ALDH7A1, ALDH9A1, ALG1, ALG10, ALG12, ALG2, ALG5, ALKBH5, AMBP, AMPH, ANGPT2, ANGPTL2, ANGPTL7, ANKFY1, ANKIB1, ANKRD1, ANKRD13A, ANKRD2, ANKRD9, ANXA13, ANXA2, ANXA5, AP1B1, AP1G1, AP2B1, AP2S1, APC, APLNR, APLP2, APOA1, APOA4, APOA5, APOB, APOBEC2, APOC1, APOC2, APOM, APP, AQP1, AQP9, ARF4, ARGLU1, ARHGAP10, ARHGAP6, ARHGEF10, ARL4A, ARMC3, ARMC6, ARSA, ARSB, ASB14, ASB15, ASB5, ASMT, ASMTL, ATF5, ATP2A1, ATP5IF1, ATXN10, AUH, B4GALT1, B4GALT3, BACE2, BAG3, BAG6, BAMBI, BAX, BBS5, BCHE, BCL7A, BCLAF1, BCO2, BGN, BHMT, BLNK, BLOC1S2, BLOC1S6, BLVRB, BMP2, BMP3, BMP4, BNIP3, BNIP3L, BOK, BOLA1, BPI, BRAP, BRD4, BTBD10, C1QC, C1R, C1S, C2, C3, C4A, C5, C6, C6orf58, C7, C8A, C8B, C8G, C9, CACNB1, CACNG1, CALR, CALU, CAMK2B, CANX, CAPG, CAPN3, CAPZB, CASP6, CASQ1, CASQ2, CAST, CASTOR2, CAV2, CAV3, CAVIN1, CCDC61, CCNG1, CCT2, CCT8, CDC73, CDH12, CDH13, CDO1, CEBPA, CEP57, CERK, CES2, CETP, CFAP69, CFB, CFD, CFI, CFL1, CFP, CGN, CHFR, CHRNA1, CHRNB1, CHRND, CHST15, CIB2, CIDEB, CIRBP, CISH, CLIC5, CLN5, CLTC, CLU, CMAS, CNBP, CNDP2, CNTFR, CNTN1, COBL, COLEC12, COMMD8, COMT, COPE, COQ4, COQ6, COQ9, CORO7, COX17, COX6A1, COX7C, COXFA4, CP, CPA1, CPB2, CPM, CPN1, CPN2, CPQ, CPS1, CPXM2, CREB3, CREG1, CRYAB, CSNK1E, CST3, CTBS, CTH, CTNND1, CTSB, CTSC, CTSD, CTSE, CTSG, CTSK, CTSL, CTSS, CTSZ, CUL5, CUZD1, CWC27, CYB5A, CYCS, CYGB, CYP27A1, CYP2F1, CYP2R1, CYP3A4, CYP46A1, CYP4B1, CYP51A1, DAG1, DAPK1, DARS1, DCAF11, DCAF8, DCN, DDRGK1, DDT, DDX1, DERL1, DES, DGAT1, DHCR7, DHRS4, DHRS7C, DHRS9, DNAJA3, DNAJB11, DNAJB12, DNAJB14, DNAJB2, DNAJB4, DNAJB6, DNAJB9, DNAJC12, DNAJC19, DNAJC3, DNAJC7, DNM2, DNMBP, DOK7, DPT, DPYD, DSN1, DUSP10, DVL1, DYRK1A, EBP, ECH1, ECSIT, EDAR, EDEM1, EDEM2, EDN3, EEA1, EEF1A1, EEF1D, EEF2K, EFEMP2, EFHD1, EHBP1L1, EHD2, EHHADH, EIF1AD, EIF2S2, EIF3D, EIF3J, EIF4EBP2, EIF4G1, EIF4H, EIF5, ELK3, ELL, ELOVL1, ELOVL2, ELOVL4, ELOVL5, EMILIN1, EML4, ENPP2, EPB41, EPHX1, EPHX2, EPRS1, EPS8, EREG, ERO1A, EYA1, EZR, F12, F13B, F2, F5, F7, F9, FAAH, FABP3, FADS1, FADS2, FAF1, FAM20A, FAM20C, FAM234A, FAXDC2, FBLN7, FBN1, FBXO40, FCER1G, FDFT1, FDPS, FEM1B, FETUB, FEZ1, FGA, FGB, FGG, FJX1, FKBP2, FKBP8, FLI1, FLNA, FN1, FNBP1, FOLR1, FOXRED1, FPGT, FRMD4A, FSD2, FSTL1, FTCD, FTH1, FUCA1, FUNDC1, FXYD6, G3BP1, G6PC1, GAA, GAK, GAL3ST1, GALK2, GAMT, GANAB, GANC, GAP43, GART, GATM, GC, GCLC, GGH, GLE1, GNAZ, GNGT1, GNMT, GNPAT, GPC1, GPC4, GPD1, GPHN, GPKOW, GPLD1, GPNMB, GPR139, GPR153, GPR157, GPR39, GPS2, GRAP, GRB7, GRHPR, GRN, GSN, GYS1, H6PD, HAAO, HAMP, HAPLN3, HCK, HECTD1, HERC4, HGFAC, HHATL, HM13, HMGB1, HMGCR, HMOX1, HMOX2, HOGA1, HOMER1, HOOK3, HPGDS, HPS4, HPX, HSD11B1, HSD17B4, HSD3B7, HSF1, HSPB1, HSPB8, HYOU1, ID3, IDS, IFNAR2, IGF1, IGFBP2, IGFBP4, IL17RE, IL18BP, IL20RA, IL4I1, INHBC, INO80E, INTS8, IRAK1, ITGA7, ITLN1, ITM2B, JAK1, JCHAIN, KANK1, KAZALD1, KHK, KIF3B, KLB, KLC1, KLF3, KLF4, KLHL30, KLHL31, KLHL38, KLKB1, KMO, KRT1, KTN1, LAMB1, LAMB2, LAMC1, LAMTOR1, LARGE1, LCAT, LCMT1, LGALS2, LGALS4, LGMN, LHCGR, LIG1, LIPC, LLGL1, LMNA, LMO4, LOX, LOXL1, LRATD2, LRRC8A, LRSAM1, LTBP1, LVRN, LYN, LYPLA2, MAFB, MAGT1, MALT1, MAPKAPK2, MAPKAPK3, MARCO, MASP1, MASP2, MBL2, MBNL1, MBP, MCFD2, MCU, MDK, MEF2C, MEF2D, MFAP4, MFAP5, MFGE8, MGAT1, MGAT2, MGP, MICAL1, MIF, MINPP1, MIS12, MLF1, MLX, MMP13, MMP14, MMP15, MMP2, MN1, MOCS1, MOGS, MPC1, MPDU1, MPV17, MPV17L, MPZ, MRGBP, MRPL38, MRPL46, MSL3, MST1, MTHFD1, MTHFS, MTSS1, MXRA8, MYBPC1, MYBPC2, MYBPC3, MYBPH, MYD88, MYEF2, MYF5, MYL1, MYL10, MYL11, MYL4, MYL6, MYL9, MYLK, MYO10, MYO5A, MYO6, MYOCD, MYPN, NAAA, NAGS, NBAS, NDUFA12, NDUFA9, NDUFB10, NDUFB8, NDUFS1, NDUFS7, NDUFV2, NEB, NEURL2, NEXN, NID1, NMT1, NOS3, NPC1L1, NPC2, NPEPPS, NQO1, NRAP, NRF1, NSRP1, NTN1, NUS1, NXN, OAZ1, OAZ2, OGN, OPA3, OPN5, ORC3, OTOF, OTUD1, P2RX5, P2RY2, PAIP1, PALLD, PAM, PAMR1, PAOX, PARD3, PARG, PCBP2, PCOLCE, PCSK5, PCYT1A, PCYT2, PDE3A, PDE3B, PDE4A, PDHX, PDIA2, PDP1, PDPR, PEDS1, PEPD, PER1, PGAP1, PGLYRP1, PGM3, PGM5, PHAX, PHF20, PHKG1, PHYH, PI4KA, PIAS2, PICALM, PIGM, PITX2, PJA2, PKIA, PKLR, PLAAT3, PLCL2, PLEKHG5, PLG, PLK2, PLTP, PLVAP, PMP2, PMP22, PMVK, PODN, PODXL, POLB, POLD3, POLDIP2, PON1, POR, POSTN, POT1, PPIF, PPL, PPP1R14B, PPP1R1A, PPP1R27, PPP1R3A, PPP1R9B, PRDX1, PRDX5, PRKCSH, PRKG1, PRKRA, PROC, PROS1, PROX1, PROZ, PRPF31, PRSS16, PSMA2, PSMA6, PSMA7, PSMB1, PSMB4, PSMB7, PSME4, PSPC1, PTDSS2, PTGER3, PTGFR, PTMA, PTN, PTPN11, PTPRM, PVALB, QDPR, QKI, QPCT, QRICH2, RAB10, RAB12, RAB13, RAB30, RAB43, RAB5B, RAB7A, RAF1, RALGDS, RASL11B, RBM7, RBP4, RBPMS, RCL1, RCN3, RDH10, RDH16, RDX, RENBP, RETN, RETSAT, REV1, RFX5, RHOG, RILP, RILPL1, RIPK3, RNASEK, RNASET2, RND1, RND2, RNF157, RNF19A, RNF34, RNF43, RNF5, RNPEP, RNPEPL1, ROCK2, RP2, RPAP2, RRBP1, RTN4, RYR1, SACS, SBK1, SCAMP1, SCN1B, SCN4B, SDC4, SDCBP, SEC24B, SEC61A1, SEC62, SELENBP1, SELENOP, SENP6, SERINC1, SERINC2, SERPINB1, SERPINI1, SETD3, SFXN2, SGCA, SGCB, SGCG, SH2D4A, SH3BGR, SIAE, SIAH1, SIGMAR1, SIKE1, SIX1, SIX2, SIX4, SLA, SLC16A3, SLC16A6, SLC16A7, SLC22A15, SLC22A23, SLC25A42, SLC35A2, SLC35A5, SLC35B1, SLC35E4, SLC37A4, SLC7A6, SLC7A7, SMAD2, SMCR8, SNAP29, SND1, SNRPC, SNX14, SOX17, SOX9, SP2, SPARC, SPART, SPCS1, SPEG, SPINT2, SPOP, SPR, SPRY2, SPRY3, SPTB, SQOR, SRD5A1, SRPRA, SRPX2, SSPN, SSR1, SSR2, SSR3, STAB1, STAC3, STARD10, STARD7, STAT3, STAT6, STAU1, STEAP1, STEAP4, STIM1, STIM2, STRA6, STRBP, STT3A, STX5, STXBP6, SUPT20H, SUSD6, SVBP, SVIL, SWAP70, SYK, SYNE2, SYNM, SYNPO, TACC2, TAF12, TAGLN, TAX1BP1, TBC1D23, TBC1D24, TBC1D2B, TBC1D5, TBC1D7, TBL2, TBX1, TBX18, TCAP, TCF7L1, TEKT1, TEN1, TF, TFE3, TFPI2, TFR2, TGFB1, TGM2, TIMMDC1, TIMP1, TM4SF4, TM9SF1, TM9SF3, TMCO1, TMED1, TMEM106A, TMEM33, TMEM98, TMOD1, TMPRSS6, TNNC1, TNNC2, TNNI1, TNNI2, TNNT3, TNS1, TPM3, TPM4, TRAK1, TRAM1, TRIM72, TRMT2A, TSC2, TSKU, TSPAN1, TSPAN2, TSPAN4, TTC19, TTC38, TTN, TTPA, TUBB, TXNIP, TYR, TYRP1, UBC, UBE2F, UFD1, UFSP2, UNC45B, USP2, USP25, USP47, UTP11, VASN, VCL, VDAC2, VDAC3, VIM, VKORC1, VMO1, VPS53, VTN, VWF, WBP1, WDR37, WDR86, WFDC1, WSB1, WTAP, WWC1, XDH, YIF1A, YJU2B, YWHAE, ZC3H13, ZHX3, ZIC1, ZMPSTE24, ZNHIT3, ZRANB3
